Paper: PMC11324857
Source: Rummagene, which extracts columns of genes from supplementary tables. Genes are given as human symbols even where the study used another organism, and not in the table's order.

Column: v1.xml-Table_2-Closest_gene
Genes (26): NCAM1, PHF2, NPM1, BBX, ADCY2, MLN, SPATS2L, ILF3, SCAI, RBM6, NOL4L, ZNF76, TANK, FOXP2, DCC, TNRC18, SLC39A8, SEMA3F, SPHKAP, KLC1, GATAD2A, CADM2, GABRB2, CTBP2, BANK1, KIAA0825
